Paper: PMC10889851
Source: Rummagene, which extracts columns of genes from supplementary tables. Genes are given as human symbols even where the study used another organism, and not in the table's order.

Column: v319.xml-Table_3-Gene
Genes (19): TMCC2, ARHGAP31, GAK, ATG10, TNXB, ZDHHC5, KIAA0232, PRRC2A, GET1, RPTOR, MAD1L1, FBRSL1, FGFR3, ABLIM2, PRMT8, HSPA1L, NAP1L4, NADK2, MED26

Column: v319.xml-Table_4-Gene
Genes (21): ZNF155, ETV1, HSPH1, PROX1, CUTA, C20orf96, CTNNA3, NMNAT2, MARCKS, BMP4, LMTK3, BIVM, ZNF431, DYNLRB2, ZNF222, CFAP91, EIF2AK2, SCOC, JDP2, PLPP7, PVR

Column: v319.xml-Table_5-CpG
Genes (20): FAM24B, KCNH8, SIDT1, ZEB1, ANKEF1, PRXL2B, WNT1, HDAC3, EBF2, ZBTB20, IRX3, FSTL4, DIRAS3, HOOK1, BMP3, ISM1, ZFP28, MICB, TENM2, GDF7

Column: v319.xml-Table_6-CpG
Genes (10): HOXA11, IRX3, ISM1, HSPH1, BMP3, EBF2, CUTA, ZFP28, NMNAT2, BIVM
